Paper: PMC10851152 (part 1 of 2)
Gene lists read by software from the paper's tables and supplementary files (Rummagene). Names were converted to human gene symbols, whatever the organism studied; row order is not kept.

Column: Table1.XLSX-Table_S8-Unnamed_4
Genes (1294): NUDT3, CD226, NAV1, CHN2, FCGRT, EHBP1, PRKAB2, BUB1B, BOLA2B, TIMM17A, CASC3, CDC25B, CNOT7, CKMT2, PRRT4, SETDB1, FCRL3, CSGALNACT1, GPC1, CBLC, PCNX2, CDADC1, DHH, SHISA4, SOCS1, GLDN, FXN, CBX6, SETBP1, TK1, PCCB, CLINT1, ANAPC4, LGI2, ATG2A, GTF2IRD1, WDR88, ZHX2, ACOT12, SERP1, TMEM258, CLCN1, POLR3B, ABCG2, GBF1, ZMAT4, AHSP, PPCS, RCOR1, BPIFB6, DDRGK1, CYLD, MRPS26, BTBD2, METAP2, SNX19, GUCA1A, POLR3F, UNC80, SUPT3H, HOXA9, PAK6, CTCF, ARIH2, IL4, COL26A1, TRIM56, ANAPC10, YARS2, PYGM, TRPS1, SEMA5A, NDUFA9, ACTR1A, CEP20, CAMLG, BMI1, B4GALT5, CCT6B, GNAI3, SEPTIN14, NUP98, GPHB5, EIF3G, FLNB, TMEM117, KCNIP2, PRL, TOX, MAST2, SNX14, RBM34, WDR89, HEY2, ADGRB3, SLC6A3, SPATA32, CCND3, SFXN2, FOXP1, ACTA1, CASP2, CCDC148, OSGIN2, GTF2I, BBS12, RC3H1, BATF2, PPP2R2B, SCFD1, CSRP1, HCAR2, POLR2B, HSPA4L, SENP2, LEKR1, OXR1, PLA2G1B, PIK3C3, TMEM267, PRUNE1, PPARGC1A, KIF13B, PRR12, ARID4B, WNT8B, AHRR, KCNE1, SPCS3, SCAMP5, PRPF6, DDX1, MANSC1, SET, GSR, SPACA4, CENPL, KLHDC1, SLC16A3, CENPV, ERN1, ZMYND12, PAQR5, VSIG10, RNPEP, COQ6, MYH11, ARHGAP18, MEGF8, SNTA1, NAALADL1, INTU, NMNAT3, PCDH9, SLC35F4, PITPNM2, ITFG1, CRADD, SLC30A10, RHOG, SIAH2, PRR19, SEC31B, ZNF133, MOB1A, LBHD2, HOXA1, EZH2, SULT2B1, MAP7, TIPE3, EPDR1, LRRC49, SIM1, MN1, CACNA1C, LYST, PADI4, CXXC4, GRM4, STK17B, SI, DAGLA, MTG1, FLT4, TOMM20, ZNF697, DCTPP1, TDRD3, ROBO4, CFAP299, ICE1, INTS14, TRPM5, PPP6R2, NUDT21, SLC25A46, BNC1, CD200, PKN3, GADD45GIP1, DIS3L2, SFXN1, KNDC1, SCNN1G, MCUR1, SERPINF1, HMCN2, NF1, AFAP1L2, FBXL17, TTC19, RUBCNL, EBF2, FTO, LITAF, CCDC34, HOXA5, CHORDC1, TTC6, PRCD, RELCH, PARN, AGAP1, GRHL3, RPL36AL, PKD2, P2RY14, ICAM1, MRPS22, TET2, ABHD17B, PPP2R5E, CRYBB2, STPG1, TMEM145, WASL, HSD3B1, SLC25A20, EEFSEC, NELL2, MAVS, BLK, RHOJ, ANKRD29, FGF7, SLC4A1, ATF7, BPHL, EXOC3L4, ARHGEF16, ACTN4, LRP6, VSTM2L, ITGAL, PTCH1, ARL2, EIF2A, DYSF, PDE3A, MIPOL1, PAIP1, PREP, HOXA10, DNM1L, CCDC3, KRT2, PSD4, ARFGEF3, FNDC3B, CREB3L2, RYK, ETV4, LRRK1, SEPTIN8, MSL1, SOX18, ENDOU, NUP107, AGRP, TMEM231, BAIAP2L2, C2CD4C, CFB, ADIPOR2, PTPRG, PPP2R5B, TMEM131L, ARHGAP24, LRRC30, TTC33, ITGAD, NELL1, DOCK9, EPRS1, PALM2AKAP2, TULP4, PITPNB, EVX1, ZNF830, NPHS2, HMGA2, SPRN, BFAR, TRIM24, DZANK1, NELFE, COL6A2, DNAH7, BTBD16, OSBPL7, RNF182, SRRM3, HOXA4, BID, RBFOX3, DNAH6, MLKL, PPP4R2, SLC16A6, MTMR9, INTS7, PKIG, ADRA1D, MFAP3, TGIF1, BCL6, HOXA7, GMPR, MFSD6, HHAT, KCNB1, CIAO3, NRP1, CPA3, CYP19A1, ZNF462, PTX3, ACBD6, PRKG1, EHMT2, DOCK7, BCL2L13, EXOC3, ZBTB12, PDE1C, EXOC6B, CUX1, TAMALIN, OPRL1, ZNF511, STAT3, AGTR1, UBOX5, P3R3URF, GPHA2, TIMM10B, RORB, TAS2R42, WDR17, ARNT, CDK17, DENND5B, VWDE, AKR1D1, SLC6A19, MYO3B, CEACAM19, LRRC63, MAP3K14, INPP4A, ARHGEF26, PLD1, TRRAP, SPAG16, ARL3, KIZ, CERS2, NUP58, ACSS1, TANC2, IQUB, GPR87, SERPINF2, TMEM68, NFIB, PTGER4, CD1D, GKAP1, ANKMY1, MAPT, SHISA6, SERPINC1, OTX1, CAB39L, RUNX1, ADI1, USP44, LRR1, PSAP, DAB2IP, RAB7B, TUBB2A, GFOD2, POLE2, HPX, WHR1, CAMK1D, FTCD, DPH5, MBTD1, GALNT8, EEA1, GPC5, PTPRM, INPP1, EPB41L4B, PRRG4, ASH1L, FMO5, SIN3A, ARHGEF1, CCR4, TGS1, TNFRSF9, SLITRK6, ADGRD1, TTC28, EGFR, TSGA10, JMJD1C, RUNX2, TDRD5, MINDY4B, SGF29, CCDC88A, GRIK5, MFGE8, HAGHL, LPCAT1, TUBGCP2, ADGRA3, TOR3A, CPNE4, MDH2, NAIP, NUPR1, FAM114A2, SLC5A2, TMEM235, HECTD1, RPLP0, ACP3, TTPA, LCLAT1, ANO4, ZCCHC7, LPGAT1, STYXL1, NPC1, LIPT1, TAF2, ERCC8, FAM20B, APOBEC3F, SIRT4, MYL2, MME, CD300H, ELOVL7, HERC6, FADS1, NLRP12, DPRX, MAN2C1, KRT1, POU3F2, USP49, LMBR1, MAP2, LY9, ARMH3, RBM28, NCOA7, NCF1, FSIP2, ZNF331, ENTPD5, RASD1, C6, NFIX, DHX38, ABI3BP, MADD, NAV2, PARD3B, UBB, RPAP3, NPAS3, B3GNT4, P2RY12, HGF, SPATC1L, SMIM11, TDP2, ETFBKMT, IL13, STAB2, HHIP, CSTF2T, MAFF, MANEA, NPM3, SSBP2, BPIFB2, UBR1, LZTS3, PAFAH1B3, CORO1A, SLC25A16, PLEKHM3, TRMT10A, UBE2B, MC2R, FGF8, DYNC2I2, KCNAB1, MAPKAPK3, MYO1B, DUSP14, ENPP2, FER1L6, LAPTM5, RBM47, B3GNT7, ACVR1B, HOXA2, CLRN1, NSF, AOPEP, LYN, GFM2, TMPRSS3, CAV2, LDAH, OMG, TNFRSF17, HNRNPF, CLTC, PERP, ARL1, DNAJC13, DEFB119, EID3, DEUP1, PARD6A, PTN, THOC7, MEGF6, SOS2, HEPACAM, NAB1, ST6GALNAC1, AMN1, APMAP, OGFOD2, TADA2A, RSPH1, HSPA4, SLC68A1, HOXA3, NLRP2, MPDZ, DRD1, ZCCHC9, TMEM139, DIABLO, ABCD2, TAFA1, CASP7, IRF2BP2, NOTCH3, DNAJA3, EPHX3, SLC25A31, PXK, ITPRID1, ZBTB37, NKAIN2, CEP70, CALB1, VPS37B, IGSF23, DIP2B, SLC12A7, FBXW4, ACO1, USP7, GALK2, ANKRD45, FCRL1, HAPLN3, DNAH10, HERC5, RYR1, SYNE1, NBAS, USP32, TRHDE, ATXN1, DNA2, TBCE, AVP, AKAP8L, CCDC177, GIPC2, CCDC92, NSL1, VSX1, ZDHHC21, TMEM39B, EHD1, CUL5, NUP133, TWSG1, GRID2, EIF3K, HAO1, NME6, LMBRD1, ADAT1, GRM8, ALDH1A2, FAM110B, TACC2, ZCCHC2, ITPK1, ZNF771, PTPRA, PLPPR5, SPHK2, RABAC1, PCDH7, TSSC4, RIPOR1, SETDB2, DARS1, TCEA2, GABRG3, ITPA, PDLIM1, MYH1, GRM7, ASB5, LDLRAD3, NDUFB8, SEC61A2, ATP1A3, LIMA1, CPD, TAS2R5, LHX8, SF1, TRPM6, CD81, FBXO36, MED9, MTAP, HEMK1, RNMT, MAGI2, RPIA, PIGM, ANXA9, CSMD3, GIN1, LMBR1L, PRKAA1, AFMID, DHX8, MRTFA, CCDC57, BNC2, TECRL, TMEM108, ADAM8, PDZK1IP1, PLEKHG7, SLX1A, LKAAEAR1, PSMG3, MAP4K1, GRIA4, HCAR1, SPINK5, SPATA4, SKA1, SLMAP, ADGRA1, AMZ2, STXBP6, ZBTB40, OLA1, GGPS1, RAD50, MELK, LEF1, DNASE1L3, CLSTN2, DLGAP1, KPNA1, SYPL1, ZCCHC4, MRPL30, PLCB4, PRRG2, PPCDC, POMGNT1, SNRNP40, EXOG, PXN, SETD6, CRHR1, MYL10, PVR, RSBN1L, GNG13, AGMO, GTF2E2, GRB14, LRRC43, MTMR7, ABL2, TPRG1, SLC35F2, KPNA6, HYAL4, ZEB1, TSG101, GUCY1A2, YTHDF3, SHC2, HSD17B3, DNAJC5, UTP20, TARBP1, RALGAPA1, BPGM, EIPR1, ADGRG6, GHR, MICAL3, XRCC4, MBOAT2, PIK3R3, KIF23, RAPGEFL1, KIF27, KCNQ1, NETO2, ABCB10, RPS29, LYPD6, RAB39A, BRD4, BANK1, NECTIN2, MUC6, EVI2A, HIBADH, ACOXL, GCN1, NDRG4, CATSPERH, PRDM16, BIRC5, PRR15, OXT, TAL1, RAPGEF6, MINK1, C21orf140, TXNL4B, TBX19, TBXT, PLEKHA5, DMXL2, TREM1, BPIFB3, UTP18, ENTREP2, NOSIP, SPRED1, PALMD, PRSS37, SUFU, DECR1, FCER1A, FADD, MBIP, MUC3A, BCAM, GABARAPL2, SACK1E, MIOX, NRXN2, ARFIP2, MYH2, CCDC62, TCP11L2, CCDC30, PFDN1, LRRC2, FAM81A, SLC9C1, IGFBP7, DTX3L, ATG4C, DHRS3, LMOD1, NDUFV2, PIGN, TESPA1, ATP8B4, RPUSD1, PDSS2, BRMS1L, MGAT5, GRIA2, PRDM2, SFRP4, TOP1, CTNNBL1, CELF1, LIPC, ZFPL1, EVI2B, SYNRG, DARS2, USP37, RTP3, GCLC, JARID2, PEBP1, NTN5, ADAMTS5, ARHGAP5, DEFB116, MAP3K21, GPR63, SMIM10L1, PIP4P2, PIGL, FAM167A, NME8, FNDC3A, LRRC53, SMOX, BMPR1A, ROBO3, KCNE2, TMEM64, PGS1, USP25, MPHOSPH8, USP6NL, PARP4, CLRN3, TERT, CDCA5, NPY2R, WASF3, LRRTM4, ECHDC3, RASGRF2, CHTF18, SMURF1, WBP1L, CHGA, KLHL20, USH2A, UPK2, MATCAP2, MGMT, VTI1A, HIF1AN, ANGPTL3, ROBO2, AMFR, MLNR, ADAMTS1, HIP1R, FOXN3, RBP1, SMIM18, PTGDR, ADAM10, TAOK3, FA2H, ARSG, GLRB, MYO7B, ADGRL3, NEK2, INSIG1, GNAQ, SLC16A8, SLC16A14, DSC1, NUP210, IL27, SLC16A10, ZCCHC17, UBXN10, DEFB121, PLOD2, PLA2G6, HNRNPH3, CIMAP1D, ARIH1, MRPL10, MAP9, CACNA2D3, TPD52L2, PLSCR5, PEMT, RCN3, RASGRP2, PCBP3, MSH4, KCNT2, TFCP2L1, LECT2, ADCK1, TBC1D32, CPQ, GP1BA, PTRH2, ZBTB38, P3H2, SLC4A11, CIC, SPAG6, SUDS3, HSD11B2, CHRNE, SLC22A12, TENM2, SEPHS2, DNAH3, SPPL2A, AP5S1, TXNRD1, CXXC1, MYRF, HAS2, SAC3D1, RANBP3L, ZC3H7A, RBPMS, TRIM71, SLC6A5, ALPK2, MSL2, TTK, HACE1, VTA1, CHRNA9, NCR1, GNRH2, AKR1C3, SLIT2, UBASH3A, WSCD2, L2HGDH, GRIN2B, SGCZ, SHISA9, PAX7, MET, HOXA11, MTHFD2, FOXP4, OLFM3, DPP8, SMYD4, CEP78, SACK1F, UCKL1, SIPA1L2, MINDY3, GALNT6, WDR81, COPB2, B3GALNT2, BBS4, BRIP1, SLC6A18, FGD4, TNRC6B, UBXN8, LTBP1, SNX20, RAD23A, PARP9, ANKRD44, DHODH, MS4A8, MINDY1, AKAP3, TRAM1L1, GINS3, ADM2, PTPRK, PLEKHA1, MLXIP, C2, CUL9, PRM3, SPPL2C, MINPP1, ADAMTSL3, SLC35F3, KCNG3, RUFY2, HEXIM1, LPAR3, FASTKD5, BDP1, TSPAN1, NBN, VIP, SLPI, RUNDC3A, APOBR, SLC7A10, ELOVL3, DOK6, CENATAC, MEN1, ACBD4, SOCS3, NFYB, RPL37, XTBD1, MBD5, CDKL3, HDAC9, VPS37A, DHTKD1, KLF5, LMF1, UBE2U, MITD1, DNAAF2, CBFA2T2, COMMD4, INTS2, NEIL1, HOXA6, CDC42BPA, ST6GALNAC2, SOX6, ELF3, FMNL1, DBP, CCDC7, NUMB, CRB1, SLC22A11, ACD, EVI5, POPDC3, LAP3, MAP3K7, NRIP1, NARS2, VPS16, UPF2, VEGFA, CPED1, MED12L, MSLN, PHLDA3, SANBR, RPS19, IGF2BP2, TRAPPC12, MGAT2, GALNTL6, POPDC1, CCDC192, SNX29, CLPTM1L, DRC8, ESYT3, MTTP, LAMA1, TGFB1I1, RANBP10, PPIP5K2, ZNF25, PADI3, FEN1, WNT5B, RSL1D1, SLC7A11, BCL2L11, MAP4K2, CSNK2A1, CDH23, MOB3B, RFX3, MBNL1, PAOX, HBEGF, PDE4D, SEC24A, SH3GL2, LRRC69, GPR171, RAP1GDS1, TMEM106B, NOVA1, IPO9, TAF8, BPIFB4, SLC44A5, SPI1, ARMC5, LYPD4, CDC42BPB, SAXO2, RGS19, PITX3, GNA14, NNT, TRIM3, ZC3H15, ANXA1, LUZP2, IGSF10, IL16, SELENOT, LIN28B, CAV1, P2RY13, ANKRD12, FOXR1, GNAT2, ATXN7L1, MAMSTR, NAALAD2, EQTN, HIGD1A, BBOF1, ABCB9, SGPP1, AKAP8, HEATR5A, CHD6, ENKD1, IL5RA, NCOR1, LRP3, PARP14, CD79A, PPFIA1, CPB1, MED20, LNX2, GALNT2, DOCK1, PMS1, GLI2, GULP1, PCED1A, PLCXD3, FOXJ3, LRTM1, HACD3, SAR1B, HCN1, ATP6V0D1, PGAP2, FBN3, EVA1A, SLC35E3, GPR61, PDHB, TNP2, TES, DNAH14, CD300LB, RESF1, CYGB, OGFOD1, BATF3, SH2D1B, NPBWR2, ABCB1, NDUFS4, KCNH5, CA11, DSG2, HADH, VOPP1, MRPL4, WNT3, HOXA13, LRRC46, SNX15, SLC4A8, UNCX, QSER1, NUCLEOLIN, GPATCH1, DMRTC2, FBXW11, NOD2, ACOT13, FAM161B, ZNF664, RPS25, CARMIL2, ZNRF2, SCRN2, THBS1, HEXIM2, ARHGEF3, NEK10, CISH, CDC42BPG, KBTBD4, CCDC91, DGKB, HIBCH, STK10, PLEKHS1, SH3RF3, PRM1, PRMT3, PIBF1, ZDHHC17, CSNK1D, ADAMDEC1, ZDHHC1, MC5R, ZFHX3, VSIR, SBF1, FSIP1, GTF2H5, FAM169A, FXYD4, RIC1, TMIGD1, DAPP1, ADGRL2, FAM111B, CDC25A, ACTRT2, MYBPC3, RGS3, ABHD6, BYSL, DEFB115, CRYBG1, MIMS1, PLEKHF2, ACACA, KIAA1328, DENR, RAD51B, ASS1, MAJIN, RCAN1, PDZD2, LGR4, RMI2, SINHCAF, TLL1, UNC5D, TRAPPC4, XRN2, RPL18, STUM, MTX2, RBP2, PTPMT1, ZDHHC2, DXO, TMPRSS15, RIPK1

Column: Table1.XLSX-Table_S9-Unnamed_4
Genes (1435): ABCB9, APPL2, PTPRN2, ANKRD16, MMP24OS, BTBD3, LDB2, XIRP2, FBXO22, UBC, PPP4R2, PDZRN3, ACYP2, PSAT1, MAFA, RAPH1, NAB1, SLC25A34, GRXCR1, DROSHA, NDUFS6, LZIC, TRPM3, LIPI, PCCA, TMED1, CHD6, TSPAN32, TTPAL, PPM1F, ACD, CD9, CREB5, RNF14, ADK, SEC61A2, ADAMTS12, DNM2, IL16, ANKRD34B, NKAIN2, THTPA, SLIT2, BCL2L13, PRDM2, PCDH15, ASCL1, MAP3K7, BCO2, GRK6, NR1H3, SLC2A5, CCSER2, PFKP, CD81, HNRNPA0, NLRP12, TNS1, CCDC142, HACL1, CARM1, PKIG, CAMK2N1, DSTN, CPNE4, NF1, PHF12, KLF6, KIAA1549, MYBPC3, YARS2, SFTPD, OSBPL8, GRIA2, ZNF212, ENTREP2, IMMP2L, RADIL, HIPK2, ATG101, CC2D2A, TNS4, C1QTNF9, SH3PXD2A, CENPQ, GPR137B, MC5R, GPR45, ZNF592, HSH2D, NANOG, LMF1, DLAT, UMAD1, PTGER3, PXN, SAP30L, NUDT5, IRX4, RBM28, PIK3CB, ATP6V1E1, CAVIN2, EIF2AK1, SLC23A2, OPA3, DYNLT5, ANXA4, GRIA4, LRRC28, NUMB, PRSS54, LBX1, MOB3B, C2CD2, MAB21L1, MCCC1, GPD1L, DYNC2I2, RBM11, DHH, CRELD1, SPRED2, ITGA6, BBS9, HHEX, SSH3, IL6R, AGPAT4, MAP1S, TOPAZ1, NUCB2, FSTL4, ISM1, MAP3K2, PDIK1L, CDC42BPB, MGAT4A, USP25, PCNX2, GPX6, FMN1, SERPINH1, GHRL, RILP, CELA1, ITGB3BP, PSMD14, SGMS2, B3GALNT2, MKRN2, PRKD1, TTLL12, NSF, ODF2, AXL, BORCS8, SEPTIN14, PIGC, FOXK1, VWA5A, SENP7, MAP3K12, UBE2W, BTD, RAB3C, TMPO, KMT5B, GALK2, ERMAP, MTCH1, ACAD11, SUPT3H, MX1, TMEM88, NAA38, BCR, ZC3H7A, CIB1, TRAPPC8, SV2B, MCIDAS, DCLK1, SACK1C, ZNF853, PSPC1, CORIN, DYNC2H1, STX5, TECTA, ANKAR, ASPNAT, KRT5, RBFOX3, TLL2, DNAH3, MRPL20, RARRES1, DKK1, TMEM8B, PEX12, CDC27, RBP1, NUDC, SREBF1, THG1L, TAOK1, FLOT2, MAPK14, PRR7, PPP1R3G, NUBP1, DLEU7, TGFBRAP1, CDC42SE2, APOBEC3F, RGP1, CD24, DNAH6, GDPGP1, MMRN2, ZNF704, COL27A1, THSD7A, CWH43, ADAMTS9, CAPN3, DAB2IP, ITGB5, DOCK9, ADCY1, ECH1, ITGA8, U2AF1, CSAD, KCNK3, SNX14, ARL15, AGFG2, MBD3, KHDRBS2, CEP104, SLC61A1, MICAL3, FGF14, MTMR7, HHAT, SLC43A2, SLC4A8, TMTC3, SEC31A, ZC3H3, MROH9, ADIRF, RRM2, LRRC49, MROH1, TASOR2, CLEC14A, IL17RC, RSPO3, SPATA13, CTBP1, TBC1D32, BET1, KCNIP4, PRSS37, RELA, INSIG1, MARVELD2, EXT1, GSPT1, SMG6, MAP3K10, ZCCHC8, RPP40, ALPK3, CCN3, TRIM55, SPMIP10, FBLIM1, TNRC6B, CTNNBIP1, CDH7, SPAG16, AAAS, IZUMO1, DGKI, PRPF8, BBX, PRR13, PDCD6, LCORL, MAD2L1BP, ASTN2, DTNA, AP5Z1, NSMCE2, ABI1, PCGF1, YIPF3, ARHGAP32, TDRD7, AFG2A, KCNJ12, CIDEC, CA8, YPEL5, RBM33, GABRA4, POU2AF1, NPFF, NRG1, SOX6, MPHOSPH8, ETNPPL, BOLA2B, ZNF423, SLC25A27, PREP, PFDN1, PYGB, MCTP2, BICD1, NEK10, CNTN1, COL6A5, RBM47, PTPRJ, SLC16A10, CHFR, DEFB129, SPOP, HEATR6, RASIP1, GCSAML, MED29, PPP2CA, SNAI1, AIMP2, DNM1L, LSM11, GSX2, CACNA1D, MOGS, GPR141, RYR3, PAF1, AGR2, GRHL1, MIGA1, TUSC3, NXF1, TLDC2, TMEM269, EXOSC4, FEZF2, DNAI3, GNG2, HGH1, TSPYL1, PLEKHG1, LIN28B, SLC25A11, AP2B1, HNRNPA3, MYO9B, HYDIN, NALCN, INSR, SUCO, SLX1A, CTNNBL1, N4BP1, SLC9A3, SAAL1, ARL4D, PAPOLB, KIF11, MAPK6, NXPH1, QRICH1, IGFBP3, PLSCR5, LRRC30, MED10, BRD10, TMEM179, BID, METTL25, PDZD7, LYRM4, MAP3K4, HAO1, DYM, TEKT5, KRT6A, MEP1B, CA3, FCGR3A, KHDRBS3, CNOT10, SCD5, FAM227B, BDH1, STARD5, RAP1GDS1, MAT1A, PREX1, BBOX1, EYA2, TLK2, LBHD2, FAM124A, CRYAA, HAPLN1, PLEKHG7, THOC7, MAFB, PPP1R12B, LPGAT1, CHAT, RPL7, WDR88, LIMA1, TFF1, FBN1, ABI2, OSMR, NOL10, RAMP3, MCAT, TBXAS1, ENKD1, PRUNE2, GTPBP2, H2AZ1, ASB18, SERINC3, PIAS1, DIPK2A, ACVRL1, TRIP13, COL16A1, TDRD3, CPB1, MINDY4B, PTS, CYTH4, ELP4, CPB2, VPS25, SCN1B, ZNF282, PDLIM7, KRT71, MFSD6, HNRNPK, ABHD12, NRP2, NME6, FAM25A, FBXL7, EIF4G2, PXK, MAF1, ENPP2, SRPK1, SESN1, EPB41L4B, NDUFAF3, TRAPPC9, KRIT1, TNS3, COL17A1, CCND2, ZGRF1, COL1A2, EIF4E3, PLCG2, PTPRZ1, XTBD1, SGCZ, CETN3, SFXN3, ANKRD34C, MLXIPL, RAMP2, AOX1, DENND1A, SETBP1, SIN3A, IMPDH1, DRC11L, LPP, TNPO1, SDHA, SGF29, PKP4, SMARCD1, SLC3A2, PEBP4, ZNF599, LOXHD1, CEL, IMMP1L, STAU2, TOX, ECD, MEX3D, ETFDH, PPM1A, GTF3C1, CRYBB1, ARMC2, TAS2R40, RPF2, GPX5, RSPH9, DGKB, FGFR4, DLGAP4, ATXN7L1, CORO2B, RAI14, COMMD4, SLC25A3, GLI2, TMEM243, CCDC138, KSR2, MOB1A, ZBTB40, TRHDE, RUNX1T1, PDE3B, PWWP2B, RBPJ, TIPE3, HPN, CREBBP, SLC45A2, PAIP1, LAMC2, RICTOR, ST8SIA6, MAMSTR, SH3GL2, PI16, NR2C2, NUMBL, PEBP1, CEP89, RRAS2, VANGL2, FGF2, ITPKC, RYR2, TPGS2, RSRC2, ME2, MNAT1, CLCC1, ACTR2, IFRD1, ZNF710, EXOC3L4, CFAP263, LNX2, PPIL1, TM4SF19, CARMIL2, GSDME, ARID2, RPUSD3, SPAG7, TGFBR3, N4BP2, SCAND3, CEP85L, NCOR1, ZNF331, PDE7B, LMBR1L, MTMR9, TINAG, SLC24A5, MYEF2, LXN, EVA1A, TBC1D12, PTPRD, CHID1, MEF2B, ME1, NDUFA9, GCNT1, MLXIP, ANKRD44, ASB10, XXYLT1, TLX2, PLD1, MSANTD3, TWNK, GFI1B, POMP, ZNF407, EGLN1, TYMS, ATP6V1C1, EXOC8, GRM1, FAR2, AP1G2, FAM107B, ABCC10, TNFRSF11B, FAM168B, TBPL1, NTM, KCNV1, DOCK2, WNK4, MNT, MTHFD2, MROH8, CACNG3, SOD1, ALK, DCUN1D5, TFR2, SLC9A9, NR2C2AP, TVP23A, CLINT1, FMO2, MXRA8, ELK3, PSD3, POLR1C, CAST, SPATC1, PARD6G, GTF3C5, LRRC34, FGF21, GPX8, TMED3, ACAP2, DHFR, DHODH, PXYLP1, GLE1, GANC, CDKL3, LEO1, ERCC3, LRRIQ4, ADA, RHEBL1, USP47, B3GAT1, SMAD7, FCHO2, TRIM33, IL33, SEZ6, UBE2Q2, CCDC127, SNCG, SLC2A3, ZCCHC7, ZZZ3, CAPZA1, BCKDHB, GNL2, RAI1, INVS, ZNF783, BACH1, CD86, METTL16, ZFP36, DUSP4, GP1BA, SLC25A13, JPH4, SYNCRIP, NUF2, TDRD6, TRAK2, ZNF691, FOXP2, PRRT4, RFXANK, B4GALNT2, NBEA, MEOX2, MYCN, SYNPR, ESPL1, STMN2, PIGY, SLMAP, SEC13, NR0B2, CDC20B, ENO3, FBXL17, IGSF5, RBM45, EFCAB5, ZNRF2, TBC1D2B, ASIC2, PEAK1, MAPK1, MICU2, ZNF385B, ATF7, OSBPL1A, FAM76B, TSPAN2, R3HDM1, GFRA3, TMPRSS2, WDR97, TOM1L2, ASIC1, BIN2, DCLRE1C, CXCL17, MRPL53, HCAR2, DNAH9, TGM5, ZMYND8, SESN3, PGM2, PTN, CTNNB1, CSDC2, LAMP3, PGGHG, GOSR2, TG, FOXO3, SLC46A3, PPP3CC, TPM4, WDR64, FREM3, VAT1L, TSC22D2, DPYSL5, SMAGP, SOX2, RXFP3, USH2A, TMEM82, ZNF280B, RNF217, JAGN1, OGFOD2, XPO5, EYA3, AGR3, AKAP6, DFFB, SLC35C1, BCL7B, TMEM161A, NBEAL1, ZBTB20, SEMA4B, VEGFC, TSPAN4, ARL6IP4, TAL2, RDH10, AGTPBP1, OTULINL, PKD2L1, DHRS13, SHARPIN, DBN1, TPST2, SPTB, BUD13, BMPR1A, GRHL3, PCBD1, ARIH2, HACD4, RIMS2, AP2A2, GUCY1A2, SLC7A9, ITGB7, AHI1, SNIP1, LSMEM1, RSPH10B, RPA3, ARHGEF10L, METAP1, SLC6A17, UNC50, MSH3, SCAPER, TMOD1, DMGDH, SOX8, SCFD2, MGP, NLRP1, PTPN14, ZBTB38, ATP6V1C2, MCM8, METTL4, PDZRN4, CASP2, HAUS8, CACNA2D1, GALNT8, RPS6KA2, PDSS1, ATXN7, ZFAND2A, CD8B, RABGAP1L, KDM2A, TMC3, AGAP1, PHTF2, PFN1, PARD6A, RPP14, EIF2S2, CADM2, P4HA1, ZNF346, GCNT4, LRP1, ARIH1, RARG, FBXO42, CNDP1, TRIM71, IRF2BP2, SSTR2, INTS7, DERL1, HAT1, TBR1, ALKBH8, CLPX, TNFRSF17, AURKAIP1, CNTN4, WNK1, TMEM60, PTPRK, AHSP, MAEA, NPAS3, PRIMA1, ZMAT4, ZNF169, KRT74, WDR74, NID2, DIXDC1, STBD1, DNALI1, ERCC6L2, PDCD7, HS2ST1, INTS2, TP53INP1, TRAM2, UNCX, POU2F2, AUP1, ADGRD1, GPATCH1, PRSS23, VASP, RERG, DERA, GPR160, MOV10, ABI3BP, INCA1, PLEKHG3, PEX5, IMPDH2, TERF1, TRPS1, SGCD, PDE7A, LITAF, TMPRSS13, SCARB1, HSPG2, SCARF1, GRK2, LYPD8, CCSER1, CRYBA4, YIPF5, SLC16A9, IL17RE, GLYATL3, NUDT6, IL38, RSBN1L, PCM1, AUTS2, CPNE6, RALY, ALG6, LAMTOR3, PHLDB2, PKD1L3, PROK2, NCKAP5, TAC4, MLANA, CNTNAP2, NSMCE3, DOCK1, TEX2, APOA5, CPQ, PFDN5, TBC1D19, DVL1, TOP3B, DCUN1D3, TCF12, FOXB2, NDFIP2, SYNPO2, PAH, KDF1, CORO1A, TSPO, CDYL, POPDC3, IRF8, ABCB1, DAPP1, SIAH2, ZDHHC20, ALG9, ARHGAP15, GPD1, MADD, PCYT1A, ANAPC4, COG6, PMP22, STAT5A, SRRM4, ETV1, RTF1, MOSPD3, ZFAND4, ATP1A1, SAMD4B, FSIP2, ZBTB14, NGDN, MEIG1, TIAL1, DENND5B, RAB8A, CNDP2, WDR87, CEP72, DAP, ZNF574, DEFB132, IL5RA, TSPAN13, TYW5, ANKRD33, WNT8B, SPON2, SVBP, MCOLN2, NEBL, NXPH3, PDLIM1, GDI2, NEIL1, WWP1, HCAR1, KIAA1217, PLEKHM2, KCNK2, WDR3, NFYA, RFX3, PSD4, DNAJC5B, FLNB, FHOD3, IFITM5, ENPEP, MMP1, MAP6, TRIM29, BRINP3, SPSB1, NR4A1, MYL9, NMNAT2, SCD, NUP98, SLC12A8, ZNF557, ZNF827, ZFHX3, CEP350, TMEM139, LRRC14B, SFTPA1, MTMR2, HPS1, SIRT4, MRPL43, LBX2, TPK1, SLC26A8, PCDH12, NRG2, PCOLCE, DHRS3, CPLANE2, ME3, CD82, EPG5, SEC11C, TP63, GMDS, NMNAT3, FLT1, MMP24, KCNMA1, RINL, DHTKD1, COL24A1, GPSM2, KDM6B, CCNL2, SLC4A7, PARP4, ENOSF1, GPR157, MYO5C, DQX1, PAPLN, RPN2, GAS7, WDR47, COL13A1, NRXN1, KCNT2, TMEFF1, MCTP1, EIF6, SYNE1, BOP1, XPOT, RALGDS, UBE2B, TLL1, DCAKD, USP33, DKK2, RMC1, DMTF1, IL1RN, FAM222A, SPDL1, TBC1D31, MARCHF3, ANKIB1, WDR89, IFT57, TCF3, HIBADH, KLF11, SPAG17, PMM1, ALDH1A1, IMPG2, CHD3, GOLGA3, EVI5, KCNQ3, GSTK1, OSBPL6, GBA2, HTRA2, LRRC31, FCHO1, SLC9A8, PYURF, TFF2, CDC42BPA, RNF24, BMPER, MEX3C, KAT6A, FOXJ3, ARHGAP44, GALNT10, TM9SF3, DHX40, ZNF740, PHAX, MTX2, LHFPL6, GRB2, SHISAL1, PPM1D, OPLAH, P4HTM, CBX8, CDC42EP3, POLR1D, PLAUR, BCAR3, RAF1, MORC1, PLK5, MRPS25, SOCS1, MDGA1, PLPPR1, AIG1, YES1, ALDH7A1, AHRR, GLRA3, FUT1, PRKG1, TMEM106B, ZMYM2, LGALS4, ZFHX2, FAM151B, CHMP4B, KIF6, RNF167, B4GALT5, LRRC73, PLEK, SCX, PRDM16, SACK1F, PPP1R1C, DISC1, IGFBP1, PLAAT3, COQ8B, ARL1, OLA1, PRKN, ASNSD1, NFE2L2, SAP25, PROCR, CHORDC1, ANKRD65, SMYD2, RMI1, PLA2G5, NMNAT1, DPY19L4, RUFY4, TDRD5, DIP2C, TARBP2, PALM2AKAP2, ANXA2, SH3RF3, PVALB, CDCA7L, FAM13C, CLEC5A, CBX4, HERC5, ANKRD61, MED12L, CD5, ADGRB3, C1QTNF7, TEX29, SPMIP9, DKK3, GDAP2, SPTAN1, PARD3, KAT7, CHRNA1, TAS2R38, IL12RB2, MRLN, TBL2, PRTG, FGF9, ZBTB41, TANC2, ADAMTS7, HMGB2, TGM7, SGIP1, ABCF2, BTRC, CEP57, TJAP1, ZMYM5, NKD2, EZH1, HEBP1, SLC2A9, MAGI1, MSH4, ATP13A4, SPOCK1, CADPS, RAPGEF4, SBSPON, GABBR1, CSMD1, QTRT1, TAFA2, HTD2, PITPNM2, ABLIM1, SAP30, SEL1L3, RFC3, DIAPH3, CNTNAP1, MINDY4, CERS5, DNAH11, PLEKHH2, SPIC, POLR1A, MTCL2, MMUT, HSF1, CALCRL, KAT5, HSPA6, TAC1, TTC28, SPAG9, TTC27, TNKS, NUDT13, ERAP2, KMT2D, PCBP2, GRIK2, PTPRG, PEPD, SLC7A11, KIAA1328, GFM1, ERICH1, ACAA2, PROM1, UTP20, VWDE, ASAH2, EXOC6B, SIPA1L2, SEMA4G, TEX12, TXNDC11, SHANK2, NCR3LG1, LRP3, CDKN2B, CENPA, ERP44, AK5, NLRP6, SINHCAF, HMCN1, POLN, LPAR1, TARBP1, WDR6, ZNF507, ARHGEF5, B3GNT3, HOMER1, FTO, IQCM, SMG9, ADGRL3, DCSTAMP, ASB17, CRLS1, ATG5, XRCC4, PTK2, LCP1, LRCH4, SIX1, WDR48, RGS10, CXCR2, TPPP, YME1L1, SERBP1, CDH8, SLC12A1, LZTS2, CHPF2, CARMIL3, LAPTM4B, ZNF536, HELLS, ZDHHC4, MED30, MPDZ, DPP6, PMS2, PPIP5K2, FBXO24, MCF2L2, LDAF1, DELE1, DTWD1, MSMP, GRIK5, DNAJB14, NCAM2, ASDURF, TGIF2, WNT3, DCBLD1, SAMHD1, ERGIC1, DENND2B, ANKRD13D, ZPR1, SRGAP2, RIOK3, MAN2C1, LAMB1, NR1H4, FCRL5, PGM1, AP4E1, TBL1XR1, COBLL1, BRD9, RASAL2, MMD2, RNASEH2C, VSIG10, PPP2R5E, EBF3, MVB12B, CAMTA2, TSHZ2, GPAA1, REV3L, TBCEL, POLR3H, SOX11, GNB5, BMP5, ISL2, ZMYND11, PRKCE, EFCAB7, SPRTN, BRIP1, CYS1, CD44, RAB8B, NPR2, UNC13C, CDH18, TAOK3, GALNT14, CDK17, LRP1B, CDC23, PIK3CG, DALRD3, PITPNB, CTCF, MC2R, CNTN5, SLA, SYDE2, TTC31, ZNF300, DNM3, BACE2, DYNLT2B, USP34, PARD3B, POLH, EDAR, NCAPG, DCUN1D4, CFTR, FREM1, SYT6, SP7, MGLL, HNRNPL, TBCE, ST6GALNAC1, FMO4, DNAJC13, CPA3, CBX7, DYNC2LI1, DLK2

Column: Table1.XLSX-Table_S10-Unnamed_5
Genes (182): CARMIL2, NF1, DNM1L, TNFRSF17, ANKRD44, BRIP1, PPP2R5E, SIAH2, CTCF, HCAR1, SACK1F, DNAH6, LBHD2, VSIG10, GPATCH1, CASP2, ARL1, INTS7, PRDM2, SNX14, OGFOD2, MSH4, NMNAT3, SUPT3H, DAPP1, FSIP2, INSIG1, CDK17, GUCY1A2, SH3RF3, LRRC30, ABCB9, CORO1A, TLL1, MOB1A, FLNB, B3GALNT2, DHODH, IRF2BP2, CTNNBL1, FBXL17, MINDY4B, NCOR1, PARP4, TARBP1, DHTKD1, NPAS3, SIN3A, PAIP1, APOBEC3F, MPHOSPH8, HERC5, MTX2, DOCK1, PKIG, DOCK9, TDRD3, MED12L, SEC61A2, SLX1A, ST6GALNAC1, ARIH2, SLMAP, FTO, PXN, SETBP1, RBP1, RSBN1L, GRHL3, TAOK3, WDR88, SINHCAF, PXK, PTN, PARD6A, GALNT8, PRRT4, ZC3H7A, KIAA1328, LRRC49, RFX3, ACD, SLIT2, THOC7, LITAF, ZCCHC7, BCL2L13, TBC1D32, CPB1, RBM28, ZBTB40, WNT8B, SLC4A8, UNCX, CDC42BPB, SGF29, PSD4, HIBADH, HAO1, EXOC6B, YARS2, EXOC3L4, PRSS37, GALK2, PREP, MYBPC3, MAP3K7, CDC42BPA, NAB1, MADD, PDLIM1, COMMD4, UBE2B, MTHFD2, NEIL1, ATF7, PARD3B, TRPS1, BOLA2B, GLI2, LRP3, TDRD5, RBFOX3, GP1BA, CLINT1, LIN28B, PRDM16, MFSD6, MOB3B, DENND5B, LNX2, SLC16A10, BID, NLRP12, PFDN1, TBCE, CDKL3, UTP20, CD81, SIRT4, FOXJ3, ZNF331, SOCS1, AHSP, MAN2C1, SEPTIN14, LPGAT1, IL5RA, POPDC3, VWDE, MC5R, EPB41L4B, HCAR2, INTS2, ZBTB38, DNAJC13, ZNRF2, WNT3, ENKD1, ADGRD1, TMEM106B, CHORDC1, TNRC6B, ENPP2, PITPNB, PEBP1, SIPA1L2, PPP4R2, TTC28, MTMR9, WDR89, USP25, NSF, MC2R, NDUFA9, TMEM139, NEK10, HHAT, CPA3, NME6, MPDZ, XTBD1
